Paper: PMC10345067
Gene lists read by software from the paper's tables and supplementary files (Rummagene). Names were converted to human gene symbols, whatever the organism studied; row order is not kept.

Column: 11523_2023_974_MOESM1_ESM.pdf-1-AKT3
Caption: Supplementary file1 (PDF 702 KB)
Genes (24): AXL, BCORL1, AURKA, AURKB, ALOX12B, BCL2, BAP1, ATR, ATM, AMER1, ARFRP1, BARD1, AXIN1, ASXL1, BCL2L2, ARID1A, BCL6, ATRX, BCOR, AR, ALK, ARAF, BCL2L1, APC

Column: 11523_2023_974_MOESM1_ESM.pdf-1-BRIP1
Caption: Supplementary file1 (PDF 702 KB)
Genes (24): CD274, CD22, CCND2, EMSY, CDK4, CCND3, CDK12, CDH1, BTG1, CCND1, CCNE1, CASP8, CDK8, CBL, CD79A, CD70, BTG2, CDK6, CALR, CBFB, CD79B, CARD11, CDC73, BTK

Column: 11523_2023_974_MOESM1_ESM.pdf-1-CDKN2C
Caption: Supplementary file1 (PDF 702 KB)
Genes (24): CRKL, DDR2, CTNNA1, CIC, CREBBP, CUL3, EGFR, CYP17A1, CSF3R, DNMT3A, CXCR4, CTCF, EED, EP300, DDR1, CTNNB1, CSF1R, CHEK1, DAXX, DOT1L, CEBPA, CUL4A, CHEK2, DIS3

Column: 11523_2023_974_MOESM1_ESM.pdf-1-ERBB3
Caption: Supplementary file1 (PDF 702 KB)
Genes (24): ERCC4, ERG, FGFR1, FGFR2, FGF23, FBXW7, ERRFI1, FAS, FGF12, FGF3, TENT5C, FGF6, FGFR3, FGF14, ERBB4, FANCC, EZH2, FGF4, FGF10, FANCA, FANCL, ESR1, FANCG, FGF19

Column: 11523_2023_974_MOESM1_ESM.pdf-1-FLT3
Caption: Supplementary file1 (PDF 702 KB)
Genes (24): FOXL2, IKBKE, GATA4, HRAS, HDAC1, GID4, GATA3, HNF1A, FUBP1, GNA13, GRM3, GNA11, GSK3B, HSD3B1, H3-3A, GATA6, IGF1R, GNAS, ID3, IDH1, IDH2, HGF, GNAQ, GABRA6

Column: 11523_2023_974_MOESM1_ESM.pdf-1-IRS2
Caption: Supplementary file1 (PDF 702 KB)
Genes (24): LTK, JUN, KIT, KLHL6, MAP3K1, MAP2K2, MAP2K4, MAPK1, MAP2K1, KMT2D, KDM6A, MAP3K13, JAK1, KDM5C, JAK2, KMT2A, KRAS, KDR, KEL, MAF, LYN, JAK3, KDM5A, KEAP1

Column: 11523_2023_974_MOESM1_ESM.pdf-1-MEF2B
Caption: Supplementary file1 (PDF 702 KB)
Genes (24): MLH1, MSH2, NF1, NBN, MITF, MET, MUTYH, MTAP, NFKBIA, MEN1, MST1R, MTOR, MRE11, NF2, MERTK, MYD88, MSH6, NFE2L2, MKNK1, MYCN, MYC, MYCL, MSH3, MPL

Column: 11523_2023_974_MOESM1_ESM.pdf-1-NPM1
Caption: Supplementary file1 (PDF 702 KB)
Genes (24): PARP2, PDGFRB, PDK1, PDCD1, NRAS, PARP1, NTRK3, PDGFRA, PIK3R1, P2RY8, PIK3CA, PIK3C2G, PALB2, PIM1, PDCD1LG2, PRKN, NTRK2, PIK3C2B, PBRM1, NT5C2, PARP3, NTRK1, PIK3CB, PAX5

Column: 11523_2023_974_MOESM1_ESM.pdf-1-PPP2R1A
Caption: Supplementary file1 (PDF 702 KB)
Genes (24): PRKCI, PTPN11, RET, PRKAR1A, PRDM1, RAC1, RICTOR, PTPRO, PPP2R2A, RB1, RAD51, RAD54L, RAD51D, RAF1, RAD51C, PTCH1, RBM10, PTEN, RAD51B, RAD52, REL, QKI, RAD21, RARA

Column: 11523_2023_974_MOESM1_ESM.pdf-1-SDHB
Caption: Supplementary file1 (PDF 702 KB)
Genes (24): SF3B1, STAG2, SMARCB1, STAT3, SOCS1, SOX9, SOX2, SDHC, SDHD, SMO, SRC, SPOP, SGK1, SETD2, SPEN, SMAD2, SMARCA4, STK11, SNCAIP, SMAD4, TEK, TBX3, SYK, SUFU

Column: 11523_2023_974_MOESM1_ESM.pdf-1-TNFRSF14
Caption: Supplementary file1 (PDF 702 KB)
Genes (14): TSC2, NSD2, VEGFA, TYRO3, U2AF1, TP53, XRCC2, VHL, TSC1, XPO1, WT1, ZNF217, ZNF703, NSD3

Column: 11523_2023_974_MOESM1_ESM.pdf-35-Unnamed_0
Caption: Supplementary file1 (PDF 702 KB)
Genes (14): TERT, BRCA2, APC, SMAD4, ARID1A, PTCH1, MSH6, ASXL1, KDM6A, STK11, FGF12, KRAS, TSC2, TP53

Column: 11523_2023_974_MOESM1_ESM.pdf-36-Unnamed_0
Caption: Supplementary file1 (PDF 702 KB)
Genes (14): PTCH1, BRAF, KRAS, TP53, FGF12, SMAD4, KDM6A, MSH6, APC, ERBB2, ATM, ASXL1, TERT, STK11
